Paper: PMC8317365
Gene lists read by software from the paper's tables and supplementary files (Rummagene). Names were converted to human gene symbols, whatever the organism studied; row order is not kept.

Column: 12885_2021_Article_8576.nxml--Gene_Name
Caption: correspondence in terms of expression between protein and transcriptomic data. As shown in Table **4**  Comparison of protein and mRNA expression in ICC samplesDBIHBBCATACY1UQCRFS1ACTGPRDX6PRDX2CIB1SOD2HIST1H4AALDH1A1HMGCS2P4HBFTCDHSPA9TUBA1BTPM3
Genes (18): HMGCS2, CAT, TUBA1B, HSPA9, DBI, HBB, ALDH1A1, SOD2, ACY1, FTCD, PRDX6, CIB1, PRDX2, ACTG1, H4C1, TPM3, P4HB, UQCRFS1
